Paper: PMC5809862
Source: Rummagene, which extracts columns of genes from supplementary tables. Genes are given as human symbols even where the study used another organism, and not in the table's order.

Column: 12885_2018_4112_MOESM1_ESM.docx-0-Gene
Caption: SNPs from 36 breast cancer related candidate genes were selected for genotyping (Additional file **1**)  Table S1. List of haplotype-tagging single nucleotide polymorphisms selected for genotyping. Table S1 shows the list of haplotype-tagging single nucleotide polymorphisms which were selected for genotyping including detailed information about the genes, chromosomes, locations and putative functional scores of the genetic variants. (DOCX 23 kb)
Genes (36): ABCC12, AKT1, APC, ATM, BRCA1, BRCA2, CASP8, CCND1, CDH1, CDKN1B, CDKN2A, EP300, ERBB2, FANCC, FANCF, FGFR1, FGFR2, FOXA1, GATA3, HMMR, KRAS, LSP1, MDM2, MLH1, MYH9, NBN, NQO2, PHB1, PMS2, PTEN, RB1CC1, SIPA1, TNFRSF14, TP53, XRCC1, XRCC2

Column: 12885_2018_4112_MOESM2_ESM.docx-0-Gene
Caption: The SNPs rs3**2**  Table S2 Relationship between the genotyped single nucleotide polymorphisms and breast cancer risk. Table S2 shows the list of haplotype-tagging single nucleotide polymorphisms which were genotyped in the study cohort and their association with breast cancer risk. (DOCX 19 kb)
Genes (20): ABCC12, AKT1, ATM, BRCA1, BRCA2, CCND1, CDH1, CDKN1B, EP300, ERBB2, FANCF, FGFR1, FOXA1, KRAS, MDM2, MYH9, PHB1, SIPA1, TP53, XRCC1
